Paper: PMC12152124
Source: Rummagene, which extracts columns of genes from supplementary tables. Genes are given as human symbols even where the study used another organism, and not in the table's order.

Column: 44319_2025_456_MOESM4_ESM.xlsx-Sheet1-Dateset_EV2_Comparison_of_gene_expression_in_metabolic_pathways
Genes (44): ACO1, ACO2, ACP1, ADH1A, ATP5PF, ATPAF1, ATPAF2, COX5A, COX5B, COX8A, CYC1, DLST, ENO1, ENO2, ESRRA, ESRRB, ESRRG, FBP1, HK2, IDH1, IDH2, MDH1, MDH2, NDE1, NDEL1, OGDH, PCK1, PFKFB3, PFKM, PGK1, PTK2B, PYDC1, SDHC, SDHD, SLC25A6, SLC5A5, SYCP3, TPI1, UQCR10, UQCR11, UQCRB, UQCRC2, UQCRH, UQCRQ
